Source: Rummagene, which extracts columns of genes from supplementary tables. Genes are given as human symbols even where the study used another organism, and not in the table's order.

Genes (2413): DIPK1B, MRPL27, GM2A, MAP1A, UBASH3A, NAP1L5, PHYKPL, MYL9, HEG1, TENM1, TCEAL1, ZNF573, REXO4, TIMELESS, PRNP, RAB38, FNTA, VCPIP1, ABCC5, MED9, DNAJC1, LRRC4B, CD163, ASNSD1, PLA2G10, CDC42SE2, CCDC121, SNAI1, IPPK, SPIRE2, TCEAL2, POPDC2, PRF1, ARHGEF15, TJAP1, SIRT1, TRIM5, FBN1, CPXM1, ZNF813, CD274, PAG1, FGF2, ZNF521, KANSL2, PLCE1, TCF19, ARAF, GATA6, S1PR3, GPSM2, SNIP1, TRUB2, OLFML3, SLC5A6, ANKRD24, COL6A3, FCF1, NFXL1, RWDD2B, CD37, CPED1, SET, INKA1, ZFAND5, FBXW7, ZNF691, RAB8A, RAB9A, SNW1, ARL10, TREM2, ARHGAP11A, ZNF34, SELP, S100A14, CMTM3, SPA17, LINS1, SGMS2, STAU1, LNP1, FILIP1, DNMT1, DNAH3, MED11, SHLD2, ZNF502, HLX, PLEKHH2, ZNF317, HMGB3, ANP32B, PEAR1, MRFAP1, ERBB4, TTLL11, RGMB, HSH2D, ZNF596, WAPL, MIIP, RGS3, PXYLP1, ZBED3, SEMA3B, INTS14, AFG2B, FAM177A1, SCGB3A2, ST6GALNAC5, ERCC5, GADD45A, GTF2A1, FUCA1, TSPYL1, DIPK2B, ADHFE1, FIBIN, FGD3, TACO1, HPS3, S1PR1, TENT5B, TRAF6, C9orf78, TMEM116, ST3GAL2, CLCN4, ZNF416, OGFRL1, TCF21, ACADL, OLFML2B, CHCHD4, ADO, ZNF365, TBX4, CLDN3, ZNF471, EPOR, PTPN22, RTN4RL1, VIRMA, PRKD2, CASP10, FGF14, GLI3, DCAF1, PODNL1, JHY, BATF3, FUT1, SRCIN1, PSMD1, PQBP1, HMGXB3, SIN3A, IGSF10, ZNF3, UQCR10, RIMOC1, CERS5, PXDNL, GAS2L2, METAP2, PTGER4, TIGD7, ANKRD1, CD247, FLRT2, SIRT7, FASTKD3, PRKAR1A, TNFSF10, SLAMF6, TAF6L, H2AC25, ZNF79, SH2D4A, WDR73, SNRPD2, KLHDC2, PIGG, PDIK1L, ABHD13, PTPDC1, ZBED2, LGI3, JAG2, CMKLR1, SYNC, TMEM37, NCAPG, DERL3, FLI1, F8, MIMS1, F5, SFMBT1, MTERF2, SURF2, CLDN23, SPTB, TBX21, DHX8, CASP7, SFTPD, TMC6, EYA4, CDKL1, DEAF1, NHSL2, PSMC3, IKZF1, CABIN1, TMEM178A, PROSER2, SLC49A4, JAML, KDM6A, CAVIN2, TMT1A, ORAI1, VPS18, ZNF454, SLC16A3, XBP1, EVI2B, CPT2, LANCL2, H2BC5, ABLIM3, CREB1, P2RY2, TRMT10C, ZNF630, EGR3, SYNPO2, DNAJA4, MXD1, HELQ, LTB, NETO2, TCHP, RNF146, SMOC2, ADAMTS16, TNC, PLCL2, SYK, ROR1, RHOU, CRACR2B, GIMAP8, PLCL1, RMND5B, SP3, SERPINA3, LACTB, CACNG4, TMEM9B, C6orf120, IQCN, SOS2, ITGB5, RNF13, ARHGEF38, BLZF1, DBI, ZNF586, PDZRN3, RNF103-CHMP3, ZNF696, SNTA1, C11orf24, SRFBP1, HSPA12B, RXFP1, CERCAM, PPP3CB, ANPEP, ZSWIM3, PNRC1, PDGFRL, C1QB, SLC9A1, PLEKHO1, TGFB1, FRMD3, VPS11, SOWAHB, SLC12A2, ZBTB4, ABHD18, BAZ1B, PNMA1, IGFBP3, TMA7, ZNF391, COX10, ZNF883, TOX, KCNJ8, BHLHE41, ERICH5, BTN3A2, JPH2, ZNF706, MRPS30, PUS7L, QPCTL, SELL, PIPOX, RAB19, DSE, DOP1A, C1orf226, CEACAM21, EXOSC6, ZBTB39, IST1, SH2B2, OXNAD1, NANP, TAFA5, PPP1R14C, FBXO5, FMNL3, PXMP4, GATA2, IMP3, ADAMTS17, MMRN2, SLC15A2, NCS1, CREB3L1, STEAP1B, VANGL1, CYP1B1, ARMCX4, NGF, SLC25A28, ZFP1, TTC32, RALGDS, PGRMC2, PRR3, BTBD3, TMEM39A, HAPLN3, PROM1, ERG, NFKBIE, ERMAP, FKBP15, ZNF274, PLPP6, INAFM2, GLB1, PMPCA, ACOXL, SIX1, PLEKHG4B, MAF, DLL4, ST8SIA1, CPAMD8, RMDN2, CORO2B, JCAD, NFE2L1, CKAP4, FANCF, GUCY1A1, RNF182, ZFX, GRPEL2, PROCR, MSANTD3, THSD1, ATOH8, DENND2B, SUPT4H1, FAXC, NR2F1, RAB17, NBPF15, BRWD3, TNFSF15, MAGEF1, TBX5, SEC14L4, IFIT3, PCYOX1, CYBC1, U2AF2, CYS1, CCDC77, CD28, TLR4, DORIP1, ZNF529, THSD7A, IRF2, COIL, KICS2, PTGFRN, DRC3, RNF122, TMEM248, FGF18, NCOR1, SYNJ1, GEMIN8, TRIM21, CHD7, RAB31, CACHD1, CCDC32, EMC6, ZNF22, DNAAF2, TGFB2, ING1, UBA5, H1-2, TBX3, UBE2L3, SPON2, SPATA7, SPART, ALPK3, ZBTB45, OAS1, PCDH9, NAA38, NES, SAYSD1, STARD9, OSCAR, TIPARP, SEMA3D, FZD6, RASL11A, DPH7, ZNF77, BUD13, CLMP, KLHL42, CYP2R1, THAP11, SLC25A30, CLEC10A, CD27, SH3BGRL3, HMOX1, MAPK4, HNF1B, ANGPTL2, ELAPOR2, B3GAT3, BCL7A, PCYT2, COL18A1, ARRDC4, CEBPZ, STX19, SNED1, MANSC1, FCGR3B, HNRNPM, LZIC, MAP3K14, CDKN1C, LOX, TMEM203, SCARA3, ILF3, ZNF677, KIRREL1, PLAG1, GLCE, LRFN4, LRRC25, SARM1, THBS2, CHURC1-FNTB, ZBTB22, RNF208, ADAMTS12, CENPB, ACSF3, SEC24B, SOCS4, FILIP1L, THG1L, AMIGO2, RTL8B, ARHGEF40, TP73, PATZ1, DHRS9, FITM2, MB21D2, SIRPB2, SUZ12, SUSD6, RSPH3, TEFM, PDK4, MYLIP, BMP6, PRELID3A, CD200, RSPO3, PLXNC1, SCGB1A1, ABHD15, FUT2, NRN1, MAP3K4, ACTR5, CBR3, SLC8A3, MTHFSD, ENPP1, PPP1R18, NDNF, ZBTB14, CHMP4B, DCLRE1A, GYPC, ELMO2, ARMH4, TSFM, ADAMTS2, DDX59, ZNF214, PYGO1, POLR3E, FIGNL1, CFAP53, TRIM56, ACOX3, PODN, CYBRD1, MAP3K13, DUSP8, TENT5C, ERLIN2, GRK4, RHEX, F3, TSPAN12, PIK3R1, ADAT1, FRAT2, CLDN4, PAOX, TIGD2, GRWD1, RUNX1T1, CD5L, DLEC1, CANT1, PDGFB, NRIP1, FAM43A, CLDN14, PRKG1, LRATD2, ZNF445, ZNF852, MRPL51, MAMLD1, KIAA0930, IL27RA, DHRS12, TCF7, SLC41A2, WDR86, GOLGA5, BBS10, ARSI, ZNF221, NSUN7, LRRC27, COL10A1, TMEM60, DES, PDGFA, C8orf58, PRDM1, USP6NL, HMG20A, SMC1A, TARBP1, DDX55, H1-3, TWIST2, LILRB5, HS3ST3B1, MRGPRF, IL33, TCEAL8, MBOAT1, CDK9, MID2, GALNT15, NRP2, TUBB6, DHX32, HES1, TMEM125, USP4, PLA2G4F, LRP12, ELN, APEX2, ZNF699, DDX21, ZNF44, PTGIR, TIAM1, RNF7, LAMC3, LAYN, PLA2R1, ZNF136, WFS1, CDA, ARRDC5, FGD5, ST6GAL1, GOLPH3L, COX19, ZNF697, MYH10, DEDD2, ARMC7, TRAPPC12, TRMO, NAA30, ADAMTS1, SLC16A4, KCTD18, FANCC, GABPB2, YWHAH, TAF4B, OMG, NET1, ELK4, DEPP1, COL6A5, BORCS5, BATF2, HABP2, LAX1, ARRDC2, DEGS1, NOAZFP, BIN3, SSTR1, PRKAR1B, HS3ST3A1, PPP1R3C, TMEM187, RASSF2, PTGIS, RERG, MAP2K7, COL5A1, TSPAN9, CAMKK1, BMP4, SNUPN, KIAA1614, EFCC1, NDUFA1, PLEK, DDX23, HIC2, ZFP36, HERPUD1, SEMA6B, RNF19B, SMAP2, ZDHHC5, SEMA6D, CAMSAP3, EFNB2, RASGRP3, RBMX, ITGA8, MEGF9, ZSCAN20, NDUFC1, MAN1A1, CACNA1H, WNT11, LYSMD3, TCEAL3, SLC44A4, AMD1, CCNQ, WBP4, EGF, ELL, RRS1, DMBT1, FBXL3, AQP9, KRT80, IK, PRR5L, LONRF3, FAM171B, NFKBIA, SLC4A8, PRKCQ, MEGF6, OS9, CFAP251, AHNAK2, ADM, YIPF5, SHCBP1, GTF2E1, EXOSC2, ARHGAP29, TTC12, FAM53C, PDE4B, PECAM1, MTRR, ZNF566, C17orf107, PDCL, ZNF211, PPP1R9A, ZNF671, ARSK, PELI1, MAN1A2, EEPD1, TIRAP, CD59, MEF2A, HIRIP3, ANKRD49, SLAMF7, NR2C2, GATA3, ZNF786, ZNF224, IPO11, MUCL3, GPR153, ITGAX, SHFL, MOAP1, TMEM212, PHKG2, KLHL21, FKRP, PCDH12, ADRA1A, SCIMP, GABPB1, FOSB, PIK3AP1, KLF10, TMEM150C, HS3ST2, ERMARD, ADAMTS15, ACAD8, KIT, FYB2, APBB1, LCAT, IDO1, DOC2B, SYNDIG1, PAMR1, SMIM20, NUPR1, TNRC6C, SUFU, VASP, TRIB2, KIAA0753, ENTPD3, SLC67A2, KCNE4, SCAP, CAMK2G, JAM3, COLEC10, ENPP5, P3H3, TOR1A, TBCD, SCN8A, SIGLEC9, SNU13, RAE1, TBC1D10B, OLFML1, ENDOD1, ZC3H11A, EIF2B2, ZNF830, ZNF616, SCAMP4, TENT4B, HRH2, ZNF134, DCLRE1B, TRABD2A, SIAH1, ZSCAN21, LMAN2L, NEO1, MFAP1, SPNS2, TMX4, SLC40A1, RSL1D1, SMOX, CUL4A, CCNJ, EML3, PAK1IP1, DR1, CTR9, SLC16A13, MBOAT2, ZNF12, IL4I1, ZNF514, UQCRFS1, APOLD1, RNPC3, SERPINE1, RO60, EXOSC4, TIMM9, LPAR2, LSAMP, SACS, KLF9, ZNF354B, SMPDL3B, AKAP13, KBTBD11, ERAL1, CABLES2, ZC3HAV1, TRAK2, ISLR, TLR3, DKC1, RHOJ, CCN4, TAL1, LRRC61, TBX2, RIOK2, CREBRF, ACYP2, CYB5D1, MAP4K2, TAF5L, ZFP3, B4GALT7, TUT7, FAT3, C3orf62, FCRL5, AZI2, DHX34, C1QTNF1, NPR1, ZNF426, MAGI1, DNAJB9, TMEM229B, SMG6, F10, ADGRF1, RASIP1, DDX20, P2RX7, LRRC75A, FAT4, HIC1, PLAT, SAMD15, TBC1D12, LRRN3, APOE, RYBP, BASP1, CCDC88B, DIP2C, GLI2, C11orf68, DSTYK, SLC35A5, RPP38, PDE2A, COQ8A, ITGAL, ARHGEF4, ARMCX6, TDP2, SASH3, PHF2, YBX3, KDM5D, WDR49, RBM4, FOSL1, TMEM154, PALD1, XPC, SYNCRIP, SMIM15, PLN, MMRN1, CABLES1, KDM8, ZNF347, PIK3R5, ZNF608, ZNF792, METTL1, ZMYND15, TNK1, PTPRN2, FHIP2A, FANCE, CSGALNACT2, SOCS1, EMILIN2, RBM20, MYC, SFTPA2, IRAK2, MPHOSPH10, RUNX3, TRIM22, ARHGEF26, RAB39A, VGLL3, SLC35B2, CD248, UBE2L6, FSCN2, SOCS6, MAPRE2, MRPL43, CNOT8, VIPAS39, C16orf54, ING3, SOCS3, HSPA13, NR2F2, RRN3, KLHL13, ZKSCAN7, CERS4, CHD2, CTDSPL, SQLE, LMF1, FBXW4, SPIRE1, POLR2A, LYVE1, RRAD, LAMP3, HS2ST1, SLC26A2, IL32, TMEM273, ZNF275, LTBP2, IFIT1, G0S2, PALMD, RFC1, RCN3, TMSB4X, RNF121, KCNQ5, NLRP1, KLHL6, SACK1G, RRP1B, RYR2, EEIG1, TMEM88, SAMHD1, LIAT1, MXRA5, SCARF1, LUM, CINP, NDUFS5, KIF3B, MEOX2, RUSF1, H2AC6, RAB3GAP1, STX4, ACER2, WDR3, OSER1, STS, SEMA3A, MYEOV, H4C16, REM1, NKAPD1, TINAGL1, LURAP1L, VWF, IRF4, SEPTIN6, HCK, MXRA7, KIAA0319, BHMT2, DHFR2, CENPT, SLC29A3, PDPN, CTSZ, HAVCR2, DOK3, PPARA, ATG14, KLRG2, YBX1, POU6F1, SOX9, ZFP28, COL8A2, MTG2, NDN, EXT2, BTN3A1, H1-0, ZNF101, OSR1, SPARCL1, TMEM192, WNT5B, HEYL, SHISA3, TEPSIN, PACC1, GREM1, NTNG1, MYH11, RASL12, FBXO45, SOCS2, PRSS23, STX18, ABHD6, DGCR2, CNP, TRABD2B, ALDH1B1, PPRC1, LRRC10B, NIBAN1, RGS16, NCAPD2, SGO1, CRELD1, ASXL3, ITGB8, ELF4, PLD1, CAPRIN2, RTL6, IL10RA, OAF, TMEM51, GPR171, ISOC1, SEMA3C, CIMIP1, ADGRA3, PTRH1, ZNRF3, LIMD1, PKNOX2, INPP1, DNTTIP2, CA11, TTL, TP53RK, SEMA6A, ZNF674, TMEM242, LAMA4, SLA, SPATA33, CGNL1, ING2, MGAT2, PLVAP, IGF2BP3, CCNT1, C12orf43, GDF15, RUSC1, PGCKA1, GPRC5B, RND3, PEX6, MCEE, PRMT9, SON, C19orf44, ARPC5L, PCDH18, GPC6, SECISBP2L, RBM4B, DMPK, CILP, RRP36, ICAM2, SCML4, LRPAP1, CD22, ZNF543, ZNF528, NFATC2, ITGA4, FAM169A, GPR132, TMEM216, TPGS1, PDE7B, LRIG1, VSTM4, TMEM184A, TMPRSS13, RASA1, SAMD5, HSPBAP1, BAMBI, IGBP1, PNPLA8, GABRR2, PRRX2, MTRFR, ENG, IL20RA, FANCL, USP42, CUL9, ZNF135, JAG1, NCKAP5L, ANTXR1, RSAD2, CARD16, CCDC80, BAALC, RNF25, VCAM1, TBC1D2B, XAF1, CCDC152, LIMK1, PSMB9, NLRC4, ZFP69, PTGER2, SCTR, TYK2, SP1, TRNP1, MST1R, SRD5A3, GJC1, C9orf72, SLC1A1, IKZF4, TENM2, MAP3K5, ODAD4, MSN, HMGN2, FAM124B, CDKN1B, XRCC2, MYOCD, DDX28, GDF11, ZNF688, CSF2RB, TMEM65, TERF2, ID1, C1orf210, ABHD8, GIMAP6, TGFA, HTRA3, ASPN, CCDC170, SLC38A7, SACK1A, C3AR1, BLM, HLA-DPB1, SLFN5, RHBDD1, SPRY2, ZER1, UGT8, ZNF821, CGGBP1, ANGPTL1, MOCS1, TMEM139, NEXN, DRC10, LIF, IL1R2, NOL4L, OCIAD1, ARHGAP40, SIRPA, MRPL54, CCDC126, HFE, CLEC5A, OSGIN1, SELPLG, SWAP70, TPSD1, TENT5A, NLGN1, PGBD2, MRC1, MEDAG, MISFA, CPNE1, ANKRD65, RSPO1, ADGRA2, CEMIP, SMTNL2, TMEM74B, PLEKHF2, PDCD1LG2, ZNF583, PRUNE2, MANEAL, MGAT3, FAM174A, ARHGAP31, PRG4, ABCA13, KLF3, ZNF846, TMEM115, INKA2, TSHZ3, TGFB1I1, G3BP2, PRPF38A, RCOR1, MON1B, SMYD4, CSNK1G3, LCP1, AHR, STX11, RPTOR, SOX4, SLC25A26, BACE1, EED, GJC2, TET1, DUSP16, FOXO6, MSANTD2, PDRG1, GADD45G, TTC9, JRK, LZTS1, ZNF793, CCDC174, ZC3H12C, TMEM132D, MR1, HHEX, EYA2, KIZ, DESI1, FRMD4A, NEK11, MRPL15, SMIM3, PTPRO, THEMIS2, SAXO2, CHST3, KIF24, FMOD, IVD, PIKFYVE, GSPT2, FNDC1, SLIT3, TNFRSF19, PMS2, CALCRL, STIM1, CCL28, PINK1, PRR15, GPD1L, ASB6, HDGF, TMEM170B, NXT1, CCDC117, KRT18, CEP85, GPATCH2L, TNS1, NUCKS1, SCARF2, SPEN, ZSCAN12, THBD, PRDM11, FANCM, SOX7, CDH5, TECPR2, SH3BP5L, PLIN3, CDC42EP2, TBC1D1, TDRD7, OTUD5, SOBP, NUP210, EGLN3, SETMAR, ETFDH, WDR45, ACP2, CEBPB, TMEM47, MOCOS, SAMD9L, SOSTDC1, SUSD3, SLC7A7, PPP1R16B, AGTR1, CTXND1, ARL4A, CCDC9B, HERPUD2, NEMP2, CD14, MCM9, TMEM263, THSD4, SUV39H2, TIMM8B, FGL2, ERC2, JOSD1, PRUNE1, DNAJA1, ING5, KLHL28, ZNF491, GAL3ST4, CCDC181, FLT4, TFB1M, IFNAR2, KRCC1, KLF2, SLC20A1, JADE2, ZNF805, GTSE1, HECW1, DHX40, SLC1A4, FCGR3A, PRR15L, FASTKD4, MORF4L2, FAAP20, SVBP, KANK3, MMP28, KCNA5, ABI3, RTL5, TAF5, TESK1, MRPL34, BCL2L14, TRAF1, MMP19, SYTL2, ZFY, ADAMTS8, NOA1, DLC1, MYO6, FRMD5, ZNF827, ZKSCAN4, ZNHIT2, HEY1, GAS1, RCSD1, NINJ2, TDRD10, SMAD6, KMT5C, SOWAHC, CNR1, CD320, POLR3GL, AP2A2, TTI2, ADAMTS14, P2RX1, TNFRSF10B, CCDC43, ATPAF1, FAM217B, POLR1B, NCF4, SNX20, NCMAP, JADE1, TP53INP1, KCTD12, SPTLC3, DACT1, MITF, DERL2, WNT5A, PLXNA4, NMRK1, TMEM132C, NINJ1, TAB1, SKIL, FAM180A, IL6R, GUCD1, OTUD7B, MMP24OS, OCEL1, C5AR1, BOC, NDUFAF1, TRIM24, ABHD4, GLCCI1, SLC45A3, CSPG4, SPOPL, SPRTN, MARVELD3, PSMD5, ZDHHC14, RBM45, COL6A6, SYBU, TBC1D20, HEATR6, HS3ST1, MEFV, C2orf42, BCAS2, SDCBP, HSPA14, MCAM, BCL2A1, PALB2, GJA5, TM7SF3, LEF1, MED18, BRINP3, PCDHB11, TWSG1, OMD, UBXN2A, XYLT2, MTUS2, ARHGAP22, ROBO2, ESS2, C1orf115, IGFBP5, PKHD1L1, LPAR5, APCDD1, CCSAP, STRIP1, LRATD1, CCDC89, CASS4, TMTC2, RARB, QPRT, PIK3CG, IFNAR1, H2AX, CDCA4, HEY2, RASSF9, CIC, FCRL1, SDK2, CA5B, CDH3, RCAN2, ZNF584, MYRIP, CD48, SIX4, ZNF75A, PER3, CIITA, RNF8, P3H4, MRPL10, TOR1AIP1, ANKRD26, ZNF558, PYGO2, SLIT2, ERAP1, GRAMD2A, SH2B1, TBL1X, FBXL5, SFRP2, FREM1, HPS6, PGPEP1, TTC22, ETF1, CRTC3, RTN1, SLC43A2, SECTM1, SMO, TMEM11, KBTBD4, CTTNBP2, SELENOI, ANKRD66, CASP8, SPRY1, PTPRD, ZNF366, SATB2, RIBC2, STON2, PPP1R3D, GCNT3, TOMM40L, MATR3, SLC30A4, MUC16, EID2, ITK, MAP3K19, TAB3, ITPKA, MSR1, GIMAP4, THBS1, ARC, KMO, COBL, SULT1C4, ZXDB, IL21R, PATL2, CD300A, PHLPP2, IL31RA, ZNF133, ARHGDIB, CD40, CKAP2, BRI3, FLNC, NR1D2, KCND2, BACH1, HDAC4, SPI1, HIPK1, CHST7, INSIG2, TEK, GOLT1A, SOD3, ZBTB38, ZBTB18, TMEM8B, MRAS, FBH1, PAPPA, ZNF253, TMEM119, ATP7B, METTL2A, CNTLN, B4GALT4, TNFRSF10C, SAMD12, EPHB3, BEX3, SNRK, LMCD1, CRIM1, PRMT6, HEXIM1, NFATC1, HLA-DQB1, ZNF83, VPS9D1, KCNN3, TOP2A, NKD1, DAPK3, ADIRF, ANKRD16, ZNF853, INPP5D, ZNF264, MSANTD4, GTF3C5, ZNF160, BMP3, CCNJL, CD99L2, KCNJ15, GINM1, RPRD2, COL8A1, CCDC107, SYNM, C19orf47, ARID5B, BTN2A2, CEBPG, PCSK2, IKBIP, TPST1, INO80D, DCLK2, MAP1B, SELENOP, RAD52, ZNF704, SNAPC5, DTHD1, MRNIP, TAGAP, ST8SIA6, CCL2, CFAP157, TLNRD1, KCTD11, PCNX4, MTMR3, PARP11, ZNF561, CTSL, TUSC1, KDR, PRELP, FPR3, UBXN6, P2RY13, JAGN1, ZNF302, OPA3, NTN4, CPLANE2, CD93, SNAI2, SSR2, RAP2B, ZNF226, SPON1, THAP1, SGSM1, IRX5, SPMIP4, SETD7, ZNF595, THUMPD1, SSC5D, NRDC, VCF1, POLR1D, ZSCAN32, ATMIN, SMCR8, CHAMP1, ARHGAP25, RNF150, TMEM184C, SGCG, AQP3, FBLN2, PHF13, SLC25A19, TPD52L2, ATRIP, TRIM69, CDH6, MPEG1, MACF1, AOAH, SH3BGR, FOXQ1, ITIH5, CEP68, MS4A6A, NAA40, HRAS, TMED1, CAMK2A, KLHL11, BEAN1, SEC22A, MNS1, ZFYVE1, TAF13, ELF2, MUSK, SERTM1, MACO1, ARL6IP5, CLDN5, SEPTIN11, SBF2, AGPAT5, INTS11, CCN2, TLN2, ZNF552, SLCO2A1, DIPK2A, GGA3, CTNS, NLGN4X, GFRA2, POU2F2, TRMT6, PITX1, RASSF3, SACK1B, CDC42EP3, CH25H, RAB44, KL, MSC, EVA1A, CLDND1, ACP3, FTH1, ANGEL1, MOK, SLAMF1, SEMA5A, DOK2, SCARA5, PSMD7, CD300LF, FLAD1, CLSTN3, PGBD5, AQP5, USPL1, LYSMD4, ABCD2, PLAGL1, TOR4A, AQP4, KLHL8, LRRTM4, EPHA7, HEMK2, THAP12, ITLN2, WTAP, TRADD, PDE4A, PJA2, TNFSF4, PLXDC2, COG7, METTL18, RAB13, IP6K3, DMAC1, PUS3, ENTPD1, EHHADH, ARMCX3, IL7, SIL1, ADORA1, PLBD2, TLR1, KDSR, BORA, MGAT1, CELSR1, MAD2L1BP, CYP2S1, REP15, HTRA4, SERPINB6, C5orf15, RNMT, ERLIN1, NCBP2AS2, IGF1, B3GNT9, RHOG, S100A13, RAB32, ZNF124, GABPA, ZNF775, POLH, UQCC4, RRM2, ZNF484, ZFHX2, CHRM2, TIPE1, FAS, ZNF461, AFF3, PI4K2A, EVI5L, BMPER, RSPO4, RGS10, ZBTB46, POLD3, ZNF154, NRSN2, NKD2, SNX21, DCP2, AKAP11, HAPSTR1, TRIM41, SRSF5, ANKUB1, GRAP2, DUSP18, IFIT2, RNF20, SPAAR, NRP1, GALNT5, APOL4, KDM5A, TRDMT1, NUB1, IL18R1, ZEB1, C1S, PLXDC1, DACH1, CCDC85B, MNDA, RIOK1, AP1M1, MPZL1, SLC24A3, GBGT1, AKIP1, BDNF, MTRES1, TP53BP2, RANBP6, SYNE1, ARHGAP32, NEDD9, UBOX5, ZFPM2, NUDC, HTATSF1, XXYLT1, GJA1, TMEM185B, HPGDS, KLF11, FBLN5, CDK8, UBTD2, CBLL1, ZNF879, ZKSCAN8, SFT2D3, TNFAIP3, CXXC5, NOL7, CBFA2T3, SDF4, DEXI, DDR2, RAB7A, ECM2, NOP14, SMIM12, ZFP62, LHFPL2, ARHGAP23, ELFN2, GUCY1A2, CAB39, CORO1A, ALDH2, ZNF398, BPGM, SPACA6, ELF1, PHF7, NR5A2, EDNRB, ACE, VWA2, RPL36AL, USP27X, ST8SIA4, MAGEH1, GDF10, SULF1, CABYR, IL1RN, VPS35L, PROX1, AGPAT4, TOLLIP, TMEM200B, CD163L1, CHST10, TASL, TCIM, ORAI2, AGAP2, DNAJB2, THNSL1, EPHA4, ZNF304, ZSCAN25, LAIR1, PCF11, PRR16, TPCN2, SNAPC4, PPCDC, SCYL3, ZNF169, ADRB2, CRYAB, APBA1, ZNF35, SERF2, GABBR1, CHST2, CA4, PARM1, HLA-DQB2, VEPH1, SLC35G2, CDKN2B, C12orf60, RTF1, NUDT9, KREMEN1, YJU2B, BANK1, CCR2, APLNR, EPHB6, MBNL2, CLEC14A, SPESP1, EBF4, AR, WBP2NL, INSR, CSF1, PILRA, MRM3, ZBTB6, MANF, SLC46A1, TXNDC15, TIMM29, NOVA2, FOXF2, IL1R1, PDGFRA, ABCA9, TMEM140, KCTD10, SLC35C1, ZNF649, PROS1, SEC22C, CLIP2, PRPF3, KLHL26, RIMKLA, JRKL, THRB, ETV7, WNT7A, BOD1, SNX14, UNC13D, LILRB2, NOP10, SPSB2, SRRD, ADAR, CCRL2, ANO1, COLGALT1, CHST9, ZC3H12D, FAM120C, CYTH1, FRY, MEIS1, ADAMTS7, TRIM32, MISO1, NXPE3, GJA4, SCUBE1, GPR146, PHF23, SH3D19, MFAP3, APOBR, GPR20, ZEB2, ETV3, RNF113A, ERCC4, AEBP1, LRRC4C, ZNF609, NCOA7, NEDD4L, TCTN3, EPHB1, TXNIP, BTBD7, EDARADD, ARHGEF1, CECR2, ADAMTSL3, CASQ2, GALM, CBX6, KCTD6, BCL7C, MAN1C1, TINF2, SOX17, EEFSEC, NRGN, NRG1, SCGB3A1, PTAR1, UCK1, DNAJB1, SLC19A3, PRRX1, SUN1, LCA5, FASTKD1, EIF3L, CDK6, ZXDA, ZNF684, ZNF165, FBXO31, CCDC71, NID2, TRAP1, LIN52, INTS5, IFIT5, ZSCAN2, RSPH4A, MARVELD1, LHFPL6, ZNF473, MARCHF8, C1QC, HGH1, ATP10A, EXTL2, FZD5, EYA1, DNAI1, FBXL4, MEGF8, SIRAL2, TLCD3A, KCTD21, EFNB1, NYNRIN, PDE3A, SVEP1, USP44, CD84, SERTAD4, HENMT1, SF3B5, POFUT3, ZBTB47, IFNLR1, RETREG2, FAM20A, TXNDC11, FLVCR2, NHLRC3, FAM20B, PHLDA2, TAOK3, TRPC4, PIGV, CASP9, NFE2L3, FEM1C, PTPN7, SLC2A6, MAEA, INVS, FHOD3, EPM2A, ZNF324, SMAD7, CSTPP1, STARD8, TTC6, PTER, TESPA1, TFEB, MON2, SERPINF1, CHAF1A, ARMC1, RUSC2, UBP1, VIPR1, CD34, CCDC136, HSD11B1, MRPL37, SEPTIN5, C1orf116, CFAP91, RNF214, SLC37A2, TENM4, GBP5, COLEC12, ZNF155, AKAP7, SLC16A9, ANKH, AMMECR1L, PPP2R2D, USP38, ELF3, SGO2, F2R, HMGXB4, TM2D2, NOL8, INHBB, EIF1AD, WDR81, ANK2, ARSG, AMOT, ZNF557, CSTF2T, TLR5, PLLP, HRCT1, SLCO4C1, SLC30A6, ZFTA, TSEN2, ZMYM5, PTPN21, PARP15, SOX18, LMTK1, ZNF319, SRR, POFUT4, GPR65, ZFAND4, PALM3, RGS2, TRAF3IP2, KCNMB4, TXNDC12, PTAFR, GNG11, HTRA1, CARD8, TNXB, CTSC, ANO5, TMED9, APBB2, FMO2, ZBTB48, HAS2, BCL2L11, PRRG4, PRPF4, FAM20C, TOE1, TGFBRAP1, CCR5, ECHDC3, LTN1, NRG2, SLC2A8, GLT1D1, SLC33A2, ZNF7, AK8, SH3RF3, PARD6G, TBC1D13, RGS22, EFEMP1, CLK3, DKK2, SFTPB, MCAT, MAP7D3, DNAJC14, RNF139, ATG4B, PET117, ZNF71, ADGRE2, GALNT17, NUP88, SUSD5, AOC3, POP1, TIPE3, TBC1D9, FPR2, XKR6, SPIN3, ZNF782, ZNF483, DACT3, NPR2, FGF7, GPR34, EIF2AK3, PDP1, SLAMF8, ALKBH7, CHST12, RUBCNL, QSOX2, SLC2A12, EDNRA, C1QTNF7, GID8, VSIG2, IGSF9B, ALG12, BTN3A3, MTMR10, DNAJC9, SPP1, ELAVL1, KIAA1755, PCYOX1L, RCL1, CCDC97, GLUL, TNIK, VCAN, RAI2, FAM111B, RPS6, RNF180, NRBF2, L3MBTL3, SERPING1, CDKN2AIP, BTNL9, GHR, UBXN10, MMP2, FOXF1, ADRB1, SFTPC, GNPTAB, ZNF717, MARCKS, ID4, GTPBP10, ZNF189, AMZ1, ANGPTL4, TRMT13, ZNF432, P3H1, UBQLN2, LOXL4, NPR3, SLFN12, ZNF860, PANX1, C1RL, B3GNT3, ADGRV1, OLR1, AK2, ATP10D, NEURL2, ATP1B1, IL36R, FMN1, PRDM6, ARHGAP28, MYO15B, CDS2, FRMD6, GTF2F1, NCSTN, CD52, PARP9, ADCK2, TSC22D1, FAAP100, GASK1B, PLK3, HIVEP1, ST6GALNAC1, LTBP1, SMPD4, KCNA3, FDPS, ZBTB11, FSTL4, FHDC1, ZMAT2, LGI4, CDKN2C, NAB1, USP12, ANKRD54, POGLUT1, DYNLRB1, ADAMTS4, HNRNPLL
Column: cd-23-1212_supplementary_table_s2_suppst2.xlsx-G1_G2_G3_gene_list-Unnamed_4

Genes (1376): DCAF1, PPRC1, CKAP4, CCDC159, DDX19A, SRSF5, MRM1, NUDT7, UQCC4, MED25, EML3, CENPK, SUSD6, HDAC8, TSPAN3, ETFDH, DYNC2LI1, IRX3, IQCC, NUAK1, DVL2, NSUN4, LAMA5, IQSEC1, GSDMD, CARD10, ACOT2, SLC25A22, CRK, ING5, PITHD1, UPF1, CHTF18, ZNF778, LARP1, MRNIP, SDR39U1, LLGL1, KDM3B, USP31, RFNG, HPF1, XPC, SKIC3, USP34, TJAP1, SLC35E2B, FMNL1, RUSC1, DNAJC2, CLUH, R3HDM4, WSB1, VKORC1L1, PHF10, FHOD1, H1-0, MEN1, FYCO1, CEP95, PLCB3, CTTN, HERC2, RHPN1, LPIN3, CNTRL, NFKB1, ASB1, TMEM165, MYRF, EXOC7, MYO19, ZNF512B, PSMC3IP, RASEF, CSNK1G1, TELO2, EFNB1, CD46, HAGHL, HPDL, LTBP3, RNF215, GLYCTK, JAKMIP3, APLP2, CASP6, C19orf25, FAM219B, PPP1R35, TYK2, RFC4, GRTP1, CMTM7, NT5DC3, LONRF1, MLLT10, PPP5C, TRMT2A, SPIRE2, VPS37D, STK25, RNF166, MGST3, RBMS1, DNAJC19, SLC75A1, IGSF8, PLAU, SHH, SIRT6, SF3B2, CHDH, GPAM, TRIM3, KIAA0232, UNC13B, EDEM1, NOTCH2, DMXL2, SACM1L, SH2D5, PALB2, CNNM1, GLOD4, CLDN15, MAP3K7, LXN, KIFAP3, NCAPD3, CD70, PISD, MAN2A2, MYBBP1A, IFT25, RNF207, CNN3, CEP170B, HAGH, UNG, HGS, NEK9, TMEM216, NLRX1, ALAD, KLHL12, RASSF7, TCEANC2, ABHD4, SLC16A5, MTMR11, CTNNB1, DNAAF10, PABPN1, VEZF1, PLXNB1, PTPN11, ZHX3, FRMD6, DIP2B, CAMSAP3, KRIT1, MYO15B, DXO, ARHGEF25, PMPCA, WDR11, ADCY7, NTN4, KANSL3, UBQLN2, MUTYH, ZFYVE19, PIEZO2, TRMT11, OSGEPL1, MYO5A, ADD3, CLDND1, GTF2B, RCCD1, THOC3, AURKB, PHKA1, GPT2, DPP9, PLOD3, PIGQ, CAMTA2, CLCN7, MOGS, PLEKHB2, PHKA2, SSH1, PRMT2, RC3H2, STX1A, PNPLA2, MANF, ZBTB12, PHKG2, TMEM259, ZBED4, COMTD1, TAB1, SLBP, CBY1, SLC50A1, OTULIN, SPOP, MAP3K12, FBH1, NSUN5, MCM7, EPS8L2, ARHGEF1, NME3, C9orf78, BSDC1, POFUT1, EEIG2, RTKN, CCDC93, NCKIPSD, DDX51, HIP1R, MSC, WRAP73, PLXNA1, MBD1, MFN1, HDAC3, NUP85, MKNK2, GTF2H3, NFYB, CYTH1, FANCA, BRF2, BET1L, ZFYVE21, PDLIM7, OXSM, STRIP1, CAPN15, SLC33A2, LARP7, ATAT1, PRRC2A, LZTR1, EIF2AK4, FANCL, MTX3, ATG2A, CEP164, TRAPPC11, NAAA, CDC37, NDC80, HYAL2, GSPT2, TMC6, TSPAN15, TRABD, DTX3, ERCC5, PEX39, MTX2, PRDX3, DEPDC7, ARFGAP2, KLHL21, LRRC57, AFAP1L2, CLASRP, MADD, ANKRD52, TASOR2, CHFR, MAGEF1, SGSM3, ERCC3, SELENOO, PPM1M, TRIM25, NAPB, BLOC1S4, GATM, BAP1, POGZ, MYPOP, OSBPL5, RBM43, MKRN1, PUM2, MAP2K7, MFHAS1, UAP1L1, CSTF2T, TGOLN2, TUB, SDHAF4, TAF7, GAK, RCN2, KIFC2, PLEKHJ1, LONRF2, TONSL, GSK3A, NCAPG2, PDZK1, FAM43A, NELFA, ZNF579, LACTB, PNISR, ENTPD4, ACAD8, ELP5, GABARAPL2, MYCBP2, LRRC14, SDAD1, ARHGEF16, MAP3K14, MAN2C1, GRB10, FBXO43, TMEM129, HES6, VPS45, SMOC1, SNPH, POGLUT3, RAD54L, ZNF22, RAP1GAP2, ZNF558, CSNK1E, TM2D3, ANO8, GLYR1, RMND5B, FOXD1, DHX8, HADHB, AFG2B, MON1B, CYTH3, SCML1, PKD2, PMPCB, NFATC2IP, NECTIN1, CMTR1, TXLNA, LSM14B, ZNF302, HAS3, TRIM68, SMG9, VPS37B, CREB3L4, JAG2, JRK, CPE, FOSL1, SERPINE1, APMAP, TCIM, ISYNA1, MAPK12, TPRA1, TMCO6, TTF2, BLTP1, PPFIA3, ARHGAP17, EMP2, SBNO2, FANCI, DELE1, CC2D1B, LMNB2, SELENBP1, ACAP3, HES4, ZNF740, ZNF696, SRSF4, WDR17, YEATS2, PPWD1, KAT2A, BLTP3A, ORMDL3, GIGYF1, PPM1F, CCNE1, ARAP1, ANKZF1, SLC41A3, DHX33, DICER1, REX1BD, CBX2, TAP1, ZNF830, RNF44, SLC39A13, RAE1, TMA7, CAPN10, IMPDH2, CKB, SYTL2, GADD45B, ATF6B, MFSD1, AGRN, PDPK1, KHNYN, COX19, CUL9, KDM6B, AXIN1, GALNT11, SLC25A20, CENPT, SIX5, RGL2, XBP1, GRB7, PLD2, EME1, TBC1D2B, TEPSIN, PHF2, TOP1MT, AGAP9, RBM8A, SFI1, TRMU, ELP1, YIPF2, DDI2, MTLN, AMOTL1, SCPEP1, PAX7, CRTC2, ATP8B2, APLP1, NXF1, PTCD3, CDK5RAP3, HTRA2, ZKSCAN1, NCBP2AS2, FOXK1, NSMCE4A, FASTK, MED30, BRCA1, HMG20A, ACD, INTS5, CDC45, CITED4, NIT1, NFRKB, PNPLA6, SMN2, OXLD1, SUN1, MAP4K3, B3GAT3, NOL11, TRMT61A, IARS2, TAF6, CTSF, UBALD2, MITD1, ZNF395, ZC3H11A, SS18L1, MXD3, ZNF414, PASK, NFKBIA, LPIN1, PYROXD2, TOP3B, DIP2A, PRDM4, ELF3, CRELD2, COQ8A, TCF3, MCCC1, CNPY4, EIF2S3B, ACOT1, FBXW2, SSH3, SMARCD2, DNAJB2, CIAO1, SNX19, DSN1, RCBTB1, ARSA, GNL3, STRIP2, ZBTB17, ARID4A, LRP8, MICU2, WRNIP1, NSD2, NUDT3, CERK, NADK, TENT4A, MPG, BAIAP2L2, TEDC2, LTBP4, PER1, COG3, EDC4, IBTK, GNPTG, JMJD6, ASXL1, PTPN3, CELF1, CDKN2AIP, BCL3, TMEM128, FJX1, FRMD8, TSEN15, MLLT6, PPP1R3B, ODF2, ANAPC4, VPS9D1, PIK3C2B, TGFB1I1, HENMT1, DOK4, GATD1, APIP, SSBP4, EPS8L3, STX3, PYURF, NR0B1, MED10, THYN1, C17orf75, SDC3, DPM1, ENO2, FOXA2, HEATR5A, SMG5, RBM4B, AMOTL2, EIF4G1, METTL17, CDK2AP2, SPRING1, UCHL1, ERBB2, SGSM2, CPSF1, TRAF4, ACBD4, KLHDC2, FOXF2, DOCK6, SPG7, TRIOBP, SNX1, PITRM1, PRPF40B, RANBP2, HAUS5, PPP1R12C, DECR2, NPTN, KCNE4, PLSCR1, SLC7A1, ESPL1, ACYP1, UBLCP1, OTUD1, FBRSL1, LNPEP, ZIC2, TSEN54, ARRDC2, KLHL20, PHC2, STAT6, MICAL1, FBXL6, SNX25, NBEAL2, DVL1, TGDS, TRIM65, ATP5MC1, NAA40, NDUFV1, ZMYND8, RAB26, TUBE1, SLC35A2, IREB2, ZNF446, AKTIP, ID3, OBSL1, LIN7B, OTUD3, SERPINH1, AIFM1, ZNF76, NAT14, GOLGA2, C11orf86, SLC36A1, SLTM, SPINDOC, C21orf58, ZCCHC24, RBBP4, DLG5, SHROOM1, CBX6, DEPDC1B, CCAR2, TARBP1, CACNA1H, BCAM, KDM4A, APPL2, IGFBP4, RYK, PI4K2A, RNF144A, TBCC, FOS, BCL2L12, AHNAK, ABI2, HOXC13, ZFP36L1, SAMD1, SMG1, LPIN2, TRPM7, KLF13, DHTKD1, EFR3B, TSNARE1, UBE2T, ARHGEF26, DRC4, PSRC1, ADAM9, KDM5C, AARS2, WIPI1, METRNL, SLC11A2, COL4A3, ING4, FBXO44, CSNK1G2, SCEL, BCAT2, CNNM4, SPATA20, MLXIP, TNFAIP2, RBM45, RASSF1, ZBTB39, SREBF1, ZC3H7B, ARFRP1, PTPRS, HP1BP3, SLC4A2, MRPS26, AADAT, TAF1C, USF3, LRFN4, UTP20, SRSF2, RUBCN, FXR2, SAMD4B, BKGD, FOXQ1, NUDT16, LSM7, ELK4, UCKL1, ZNF595, PARP16, ZNF106, EFR3A, SHFL, GCDH, RECQL4, CABYR, THBS3, PEX5, MCM3, VPS39, VPS16, MLF2, CYP26B1, CRY1, SYVN1, TRIO, FANCD2, VPS36, CCDC28A, AXIN2, ALDH1A3, FBXL15, GTSE1, SFT2D3, ALDH2, SLC18B1, MFN2, USF1, KLHL36, PLCG1, CPSF7, TRAPPC2, RAC3, TRAIP, DAZAP1, DFFB, CHUK, LSS, PIM3, PRKAB2, CDCA4, MCM3AP, ZC3H7A, TUSC1, SOX4, RFX5, TTC9C, TRIM31, SCRN2, CCDC174, PPOX, AGO4, AFDN, SAXO6, TUBG2, E4F1, PRPF39, PRKD3, USP28, SRSF11, PPFIA1, OCRL, GSTA4, TTC32, DCP2, DPM3, NUMB, COL4A6, CDC16, KCTD15, HSPBAP1, C1orf35, CDAN1, MYOF, MAP9, MOAP1, CALCOCO1, GCA, ULK1, IPO9, MYO5C, PALD1, KLF2, NACC2, AFMID, IKBKB, DDIT3, IFT81, CEACAM19, DMXL1, SESN1, DLG3, PRELID3A, TMEM132A, HNRNPM, SUGP2, TOPBP1, INPP5E, NUP62CL, SIRAL2, PPP1R15A, IER5, SMIM29, NUP107, C5orf24, SDHAF1, HOXD8, RANBP6, MPHOSPH10, RABL2B, RBM6, ICE1, PPIL2, APEX2, SAMD8, GRB14, CTU2, CMIP, ZNF428, RBM17, ZNF384, MAFK, PTPN13, DDOST, FOXRED1, ARFGEF2, POGLUT2, PDCD7, PARP2, PTPN6, HOOK2, DST, ZNF598, TSC1, SPIN3, AGPAT5, JUN, GRIPAP1, BUD13, RCC2, QTRT1, MYLIP, PMEPA1, EED, STXBP3, SEC24C, ZBTB34, CCDC9B, SEPTIN8, MAPRE3, DGKD, CMTM4, CA9, E2F4, WASHC2C, RFC3, OPLAH, METTL3, PDK3, ZNF783, FCHO1, PHF1, TBC1D14, CDC23, CEBPD, UNC50, ADCY6, CDCA7, RBFOX2, HMGB2, CCL2, TBP, SLC25A12, CDS2, TNS2, RPP25L, WNT3, MUS81, ANKRD9, LTO1, IRX2, TCIRG1, PDK4, TFDP1, GBA2, CRYZ, ARF5, ORMDL1, PABPC1, UBE2C, TRPT1, GALE, TCEAL1, TNPO2, PFKFB2, SUOX, C20orf96, PANK4, ADCY3, PRKX, TWIST1, IFNGR1, NAE1, DDX5, ZDHHC8, LZTS2, SH3GLB2, PCGF1, AGAP4, TMEM181, MMS19, PFKM, SOCS3, NGDN, MNX1, STX10, TAF1, NUDT13, CXCL1, MBTPS1, RNF145, RSAD1, PNPT1, KIF3A, IFRD1, GATAD1, ORC6, NFIC, PEX6, ARID3A, PDCD6, IDH3B, CCDC85C, ARHGAP39, TRIP13, TCF7L1, USP21, B4GALNT4, CDC42EP1, MMUT, AMDHD2, ANAPC1, RMI2, TERF2IP, GRN, CXCL3, TRIP10, TNFAIP1, ZNF287, L2HGDH, GDI1, TCERG1, HPS1, FAM216A, TTC8, FHIP2B, CDPF1, PARP6, SNN, ZNF618, CXXC1, IKBKG, SRSF8, PNMA8A, INPPL1, IFT20, NEK8, TM2D1, ATXN2L, AMH, KHDRBS1, CTDP1, THOC1, CUL7, LACTB2, EIF4A2, ADIPOR2, TMEM150A, ZNF276, SIAH2, SPIN2B, MAPK11, PTPN1, SCYL1, PAN2, DMPK, FBXW9, RTL6, SLC7A6, ABCD4, SIK1, BAIAP2, TP53INP1, SPATA18, ARAP3, SETD4, MAST3, SCRIB, NLRP2, PNPLA3, COQ6, SNX30, PKDCC, KIFC1, GTPBP2, MINK1, DCTN6, ACSS1, ZNF692, AP1G2, EML1, EXOSC10, TOB2, SLC9D1, ZCCHC3, NINL, ASPSCR1, CAMK2G, USP19, IFT54, MTA1, GRK2, ARFGAP1, CIRBP, DDTL, TMED9, IL17RC, CRELD1, PSD3, CD2BP2, IL6R, SEC14L4, PDXDC1, BCKDHB, SPATA2L, ATG16L1, BBS4, LPCAT1, POLDIP3, SEMA4G, RAB11FIP3, RHOT2, ZMYND19, KCTD7, MTG2, PRC1, CDC14B, NAIF1, DNAJA3, CPSF4, ULK3, NFKB2, PRKCD, GRAMD4, WDR59, IFT172, RGS2, IRF1, ADPRS, HIRA, CMTM6, KCTD20, DDR1, H6PD, USP40, C2orf72, NAT10, BET1, NEU3, PHF13, UNC13D, TINF2, C11orf68, MED22, GLRX, TTC31, POLR2B, GIT1, CCN2, THOC6, XPA, PIAS3, CCHCR1, FGFR4, SECISBP2, BICDL1, TRIM35, ENGASE, CADM4, MMD, TPRN, RTL8A, PPP1R16A, IPPK, GFOD1, TP53INP2, HDAC7, SERTAD3, DAPK1, HEATR6, CDC7, C6orf89, TECPR1, USP7, TIMELESS, BCL6, ABR, ANKS3, KIF15, SPSB2, DUSP12, CFAP20, BEND3, PDGFRL, ACADVL, NPIPB4, FECH, C2CD5, TMEM94, C14orf132, DDHD2, CDC50A, WDR73, PCMTD2, RECQL5, TSC22D3, SBF1, USP27X, CD9, HMBOX1, PPP1R26, HDAC6, KBTBD6, ABCA7, MIIP, GMEB2, KCTD6, PRXL2B, NOL3, BTG2, ARHGEF40, F11R, C9orf72, VGLL4, COL7A1, CNPPD1, NCDN, SETD5, EPB41, PRPF3, MORN4, CLEC11A, ZC3H8, NSUN2, KDSR, CDK10, RGCC, UBR7, PDE4A, IER5L, MAFG, ATP13A3, RECQL, AP5Z1, HIF1AN, DNAJC5, DAB2IP, ZNF761, GOLGA3, HINT3, ZSWIM8, HIVEP2, NAT9, PWWP2B, COQ7, GSDME, ANKFY1, MAP3K9, RABEP2, TJP3, XRCC1, NRARP, SUN2, MSH2, MATN3, TBC1D16, ARNT2, RPUSD2, KLC4, HMG20B, PIKFYVE, NAPRT, PABPC3, RGP1, FAM110A, WDR75, DENND11, PPP2R5B, SLC71A1, FGFR1, LAMB2, SDHA, DUS1L, MCCC2, DDX3Y, PKMYT1, PARP14, SLCO4A1, TEP1, CBL, BRI3BP, MIDN, COQ10B, PIP4P1, UNC119B, AP3M2, IVD, BBS2, BRD3, PLK3, LIF, WDR6, PIF1, PLEKHH3, KIFC3, SLC25A37, LLGL2, ANKLE2, PARP1, LPCAT4, KIF22, SBNO1, B4GALT3, ANKRD13D, HSP90AB1, UNKL, HDHD5, CCDC137, HDAC1, MAP3K6, DUSP6, GID8, AAMP, UBA3, ACADM, TNFRSF10D, GPATCH1, MTHFR, BTBD2, ACAT1, STX4, GTPBP3, WDR19, CCDC142, GOLGA8B, TSC2, MSX1, DONSON, NR2C2, TUBGCP5, VASN, HPS3, PAXX, KMT2A, NRBP2, ARHGEF11, RBL2, PHETA1, GLT8D1, MIS18A, PYGO2, EXOC1, MTA2, MZF1, TCTN2, COMMD5, CCNE2, MTERF3, CCNO, DCP1A, ATG2B, TXNRD3, CTNNA1, DCAF8, PCED1A, RHBDF1, ALDH1A1, TRIM5, CTBP1, SACS, TTPAL, ISOC1, FAM241B, FMNL2, DSTYK, DHPS, RNPS1, ANKRD27, BRD8, EXTL3, STRN4, PLSCR4, STAT2, NDUFAF7, SLC35D1, ABCA2, ANKRD33B, WDR91, KLHL2, CHMP7, PARP3, ACTR6, RALGDS, KHSRP, METAP1D, MPRIP, PELI3, ZNF532, BIN3, STK11IP, DENND4B, ZRANB2, SLC46A1, ACTR10, MKS1, CAMKK2, ADD1, SIRPA, SOCS7, NFKBIB, SH2B1, CCDC82, CLSTN3, POLD1, SMARCA1, RBM10, SNRNP200, GGA3, PPIP5K1, TRIM37, PKN3, KMT5A, CDK2, TFCP2L1, USP22, MTMR3, NDST1, COQ10A, DDIT4, PDXK, U2SURP, FADS3, FPGS, KAT8, JUND, DGKQ, DOCK5
Column: cd-23-1212_supplementary_table_s2_suppst2.xlsx-A549_RIP_targets-List_of_the_target_genes_of_m6A_regulators_in_A549_cells

Paper: PMC11528209 (part 2 of 5)
